Paper: PMC6518677
Gene lists read by software from the paper's tables and supplementary files (Rummagene). Names were converted to human gene symbols, whatever the organism studied; row order is not kept.

Column: 12864_2019_5759_MOESM6_ESM.xlsx-Sheet1-Unnamed_3
Caption: queried in the hypoxia-related genes database, HypoxiaDB [44]. One hundred and sixty seven genes (11.**6**)  Table S6. Hypoxia-related genes found to be overlapped with CNVRs identified in the present study. (XLSX 16 kb)
Genes (167): ABI2 ABRA ACAD8 ACTR3 ADAM28 ADAM8 AFF4 AGPAT3 AHR AKR1C3 AKT1 ALDH4A1 ARF4 ARFIP1 ARID4A ATP2A2 ATR ATXN7L3B B3GALNT1 BACH1 BAG2 BOP1 BRMS1L CALCRL CAMLG CARS2 CDKN1C CDKN2C CERK CHORDC1 CLCN7 CLTC CNST COL11A1 COL4A2 COL6A1 COMMD10 CREB1 CTBP1 CTBS CTDSPL2 CYP20A1 CYP51A1 DHX29 DLG1 DNM3 DPP8 DPY19L1 DPYD DPYSL4 DRC8 DST DUSP8 EEA1 EIF3J ELF3 EXOC2 EXOC5 FAF1 FAM20C FGD4 FGF2 FGF7 FGGY FIP1L1 FRYL GALK2 GALNT2 GBE1 GTPBP4 HMMR HNRNPH3 HSF1 HSPA4 HSPH1 ID2 IGF2BP3 IL15 IL7 INPP4B INPP5A IPO8 IRAK3 JMJD1C KIAA0319 KRIT1 LAMP1 LDHA LRRC8B LUM MAD1L1 MAP3K2 MAP4K5 MED23 MEF2A MKLN1 MRPL13 MXD4 NBAS NCOA1 NCOA3 NEMF NETO2 NIPA2 NNT NUP98 PAIP1 PAK2 PDXK PHLDB2 PHTF2 PIK3CB PKP2 PLA2G4A PLD6 PLEC POLE2 POLR2L POPDC1 PPP1CB PREPL PRKCA PRSS16 PSMD1 PTGS2 PTPN12 PUM1 QKI QSER1 RAB20 RABEP1 RABGGTB RNF19A RNF4 RUVBL1 SEC61A1 SKAP2 SLTM SOS2 SPAG1 SPAG9 SPIRE1 SSBP2 STRN STRN3 TIMM23 TM2D1 TMEFF1 TMEFF2 TMEM9 TMTC3 TNFSF13B TPR TRA2A TRAF2 TRIP13 TWIST2 TXNL1 TYRP1 UBE2K UBR1 USP25 USP34 USP47 WDR43 ZFYVE9 ZPBP

Column: 12864_2019_5759_MOESM9_ESM.xlsx-Sheet1-Unnamed_9
Caption: 65 identified yak-specific CNVRs were annotated, containing a total of 70 genes (Additional file **9**)  Table S9. Information about Ensembl genes found to be overlapped with yak-specific CNVRs identified in the present study. (XLSX 14 kb)
Genes (51): ACVR2A ADAMTS1 AFG2A CBLB CEP350 CRISPLD1 CSMD1 DHX29 DHX36 DPYD EP300 FAM13B FAM168A FCER1A FER FGF2 FGGY GPR149 GSK3B HSPH1 IL15 IMMP2L IRAK3 KRT222 KRT24 MAP3K1 MIER3 MTREX MUSK MYOT NCOA3 NRXN1 NUDT6 ORC4 PANK3 PDE8A PDGFD PIAS1 PKD2L2 PLPP1 R3HDM1 RALB RFC3 SETD9 SMARCE1 SMYD3 SPRY1 SPZ1 TBC1D4 TMEFF2 TSGA10

Column: 12864_2019_5759_MOESM4_ESM.xlsx-sheet1-Unnamed_7
Caption: total CNVRs were identified. These 2111 genes were classified into eight gene types, including 17**4**  Table S4. Information about Ensembl genes found to be overlapped with CNVR identified in the present study. (XLSX 134 kb)
Genes (1396): ABCA2 ABCA3 ABCC2 ABCD2 ABCG5 ABCG8 ABHD10 ABHD13 ABHD18 ABI1 ABI2 ABI3BP ABLIM2 ABRA ABTB1 ACAD8 ACAD9 ACADL ACAP2 ACBD5 ACOT12 ACOT13 ACOT4 ACSS3 ACTR10 ACTR3 ACTR3B ACVR2A ADAD1 ADAM23 ADAM28 ADAM8 ADAMDEC1 ADAMTS1 ADAMTS19 ADAMTS20 ADAMTS6 ADARB2 ADCK5 ADGRA1 ADGRA3 ADGRB1 ADGRG7 ADGRL2 ADGRL4 ADORA2A ADPRHL1 ADSS1 AFAP1 AFDN AFF4 AFG1L AFG2A AGL AGPAT3 AGTPBP1 AGXT AHCTF1 AHR AIMP1 AJM1 AK8 AKAP11 AKAP9 AKR1C3 AKR1C4 AKR7A2 AKT1 ALDH4A1 ALDOB ALG6 ALPI AMN AMZ1 ANAPC4 ANAPC7 ANGPTL1 ANGPTL3 ANKIB1 ANKRD10 ANKRD12 ANKRD13C ANKRD17 ANKS1A AP3B1 AP4S1 AP5M1 AP5Z1 APOH ARC ARF4 ARFIP1 ARG1 ARHGAP29 ARHGAP39 ARHGEF10L ARHGEF12 ARHGEF19 ARHGEF4 ARID1B ARID2 ARID4A ARL13B ARL5B ARL8A ARPC3 ARVCF ASB17 ASB7 ASCC2 ASCC3 ASH1L ASPG ASPNAT ASZ1 ATAD2 ATAD2B ATAD5 ATF1 ATF7IP2 ATL1 ATP10A ATP11B ATP13A2 ATP1A2 ATP1A4 ATP2A1 ATP2A2 ATP4B ATP8B4 ATP9B ATR ATRNL1 ATXN2L ATXN7L3B AUH B3GALNT1 B3GAT1 B4GALNT4 BACH1 BAG2 BAIAP2L1 BAIAP3 BAZ2B BBS9 BCAP29 BCAS3 BCR BEND6 BHLHA15 BIRC6 BLOC1S3 BMAL2 BMI1 BOD1L1 BOP1 BORA BRAT1 BRD9 BRDT BRI3 BRICD5 BRIP1 BRMS1L BRSK2 BRWD1 BTAF1 BTBD10 BTBD8 C1QTNF8 C4BPA C8G CAAP1 CAB39L CABIN1 CABLES2 CACNA1H CACNA1S CACNG1 CACNG4 CACNG5 CADM2 CALCRL CAMKMT CAMLG CAPRIN2 CAPZB CARD9 CARF CARMIL1 CARNMT1 CARS2 CASKIN1 CASP4 CATSPERE CATSPERQ CAVIN4 CBLB CCDC154 CCDC171 CCDC18 CCDC183 CCDC187 CCDC50 CCDC7 CCDC91 CCL28 CCNC CCNE2 CCNF CCNH CCSER1 CD151 CD2AP CD302 CDC40 CDC42BPA CDC42BPB CDC42EP5 CDH9 CDKL4 CDKN1C CDKN2C CENPC CENPK CENPO CEP112 CEP290 CEP350 CEP76 CEP83 CEP89 CERK CERS3 CERT1 CFAP184 CFAP263 CFAP299 CFAP69 CFAP92 CHCHD4 CHCHD6 CHD1 CHD2 CHD9 CHID1 CHMP2B CHORDC1 CHST12 CHST13 CHST15 CLCN7 CLEC12A CLEC12B CLEC1A CLEC1B CLEC2A CLEC5A CLEC7A CLEC9A CLIC3 CLOCK CLPTM1L CLTC CNOT2 CNOT6L CNST CNTLN COG5 COL11A1 COL18A1 COL4A2 COL5A1 COL6A1 COMMD10 COMMD3 COPS2 COQ3 COX20 CPB2 CPEB3 CPLANE2 CPNE8 CPSF1 CRACR2B CRB1 CREB1 CREM CRISPLD1 CRLF3 CROCC CROCC2 CSMD1 CSMD3 CSNK1G1 CSPP1 CSTB CTBP1 CTBS CTDSPL2 CTNNA3 CUL2 CUL4A CUTC CYFIP1 CYP20A1 CYP27C1 CYP39A1 CYP51A1 DAP3 DARS1 DBH DCAF6 DCDC2 DCN DCSTAMP DCUN1D1 DCUN1D2 DCUN1D5 DDX46 DENND4C DENND6B DEPTOR DESI2 DGAT1 DGCR8 DGKH DGKQ DHRS7B DHX29 DHX36 DIAPH3 DIS3 DLG1 DLL1 DMXL1 DNA2 DNAAF2 DNAI4 DNAJB6 DNAJB8 DNAJC1 DNAJC24 DNAL1 DNASE1L2 DNLZ DNM1L DNM3 DNTTIP2 DOCK7 DOK7 DPP8 DPY19L1 DPY19L4 DPY30 DPYD DPYSL4 DR1 DRC8 DST DTWD1 DTWD2 DUS4L DUSP19 DUSP8 DYNC1I2 DYNC2LI1 E4F1 EBF3 ECEL1 ECI1 EDF1 EEA1 EEFSEC EFCAB5 EFCAB7 EFCC1 EHBP1 EIF3E EIF3J EIF4G3 ELF3 ELFN1 ELOVL7 ELP4 EMC2 EMC4 ENPP3 ENTR1 ENY2 EP300 EPC1 EPCAM EPHA2 EPHA3 EPHA6 EPHX4 EPS8L2 ERCC3 ERCC8 ERFE ERGIC2 ERO1A ESCO2 ESPNL ETAA1 EVI2A EVI2B EVI5 EXOC2 EXOC5 EXOC6B F10 F13B F7 FAAP24 FAF1 FAM120B FAM131C FAM13B FAM13C FAM168A FAM169A FAM185A FAM20C FAM216A FAM221A FAM53B FAR1 FAR2 FAT4 FBXL13 FBXL6 FBXO33 FBXO43 FBXW5 FBXW7 FCER1A FCHO2 FCHSD2 FER FGD4 FGF2 FGF7 FGFBP3 FGFR3 FGFRL1 FGGY FHDC1 FIP1L1 FMO1 FMO2 FMO4 FNBP1L FOXA1 FOXD3 FOXH1 FOXK1 FOXN2 FRYL FUT7 FUT8 FXR1 FYTTD1 GABRA6 GABRR1 GALK2 GALNT2 GATA2 GATD3 GBE1 GCLM GGT1 GGT5 GHR GIMD1 GIN1 GKAP1 GLB1L2 GLB1L3 GLMN GLS GMDS GNA12 GNAZ GNB1L GNG5 GNL1 GNPTG GNRHR GOLM1 GOLM2 GP1BB GP9 GPC5 GPHN GPLD1 GPN3 GPR137C GPR149 GPR22 GPR37L1 GPR52 GPSM1 GPT GRAMD4 GRIFIN GRINA GRK1 GRM5 GRPEL1 GRTP1 GSTCD GTF2B GTF2H1 GTPBP4 GUCD1 GUCY1A2 GYPA GYPB H2BC15 HACD3 HAUS3 HCRTR2 HDAC10 HEATR5B HELLS HELZ HERC2 HES5 HGF HGFAC HIBADH HMBOX1 HMCN1 HMGCR HMMR HNF4G HNRNPH3 HNRNPU HPGDS HRAS HS3ST5 HSF1 HSF2BP HSPA4 HSPA4L HSPB7 HSPH1 HTR2B HTR6 HTT IBTK ICA1L ID2 IDI1 IDUA IFITM3 IFT140 IFT57 IFT74 IFT81 IGF2BP3 IGSF8 IL15 IL22 IL7 ILKAP IMMP1L IMMP2L INAVA INF2 ING1 INPP4B INPP5A INPP5E INSM2 INTS1 INTS14 INTS2 INTS8 IPO7 IPO8 IQCE IQCH IRAK1BP1 IRAK3 IRX2 ISL1 ISY1 ITFG1 ITGB3BP ITM2B ITPRID2 JAKMIP3 JMJD1C KANSL1L KATNBL1 KCNE1 KCNG2 KCNJ10 KCNJ9 KERA KIAA0232 KIAA0319 KIAA0586 KIAA0825 KIF1A KIF21A KIF21B KIF26A KIF27 KIFAP3 KIFC2 KLHDC1 KLHDC2 KLHL5 KLRC1 KLRC2 KLRD1 KLRF2 KLRK1 KPNA5 KRIT1 KRT222 KRT24 KTN1 KYAT3 KYNU L2HGDH LAMA5 LAMP1 LARP1B LARS1 LCLAT1 LCN1 LCN10 LCN15 LCN8 LCORL LDHA LDHC LEMD3 LENG8 LENG9 LETM1 LFNG LHPP LHX3 LIG4 LIN28B LIN7A LINS1 LIPJ LLPH LMNTD2 LMTK2 LNX1 LONRF1 LPAR6 LPCAT1 LRBA LRCH3 LRP12 LRPAP1 LRPPRC LRR1 LRRC14 LRRC19 LRRC24 LRRC27 LRRC40 LRRC49 LRRC56 LRRC7 LRRC8B LRRC8C LRRD1 LRRIQ1 LRRK2 LUM LUZP2 LY6D LYNX1 LYPD2 LYST MAB21L1 MAD1L1 MAEA MAFK MAMDC4 MAN1A2 MAP2 MAP2K5 MAP3K1 MAP3K2 MAP4K3 MAP4K5 MAPK11 MAPK12 MARCHF7 MAT2B MCCC1 MCF2L MED13 MED13L MED23 MEF2A MEGF6 MEMO1 METTL4 METTL5 MFAP2 MFSD8 MGAM MGAT2 MGAT4C MGLL MICALL2 MIER1 MIER3 MIGA1 MINDY2 MIS18A MKLN1 MLLT10 MLLT3 MLST8 MMEL1 MNS1 MOB2 MOG MOGAT2 MON2 MPC2 MPP7 MPRIP MRE11 MROH1 MROH8 MRPL13 MRPS2 MRPS30 MRS2 MS4A13 MSANTD1 MSH2 MSH4 MTBP MTERF4 MTF2 MTMR3 MTREX MUSK MXD4 MYCBP2 MYOT N4BP2 NAA30 NAA35 NAALAD2 NAF1 NALF1 NAXD NBAS NBEA NBEAL1 NBL1 NCAM2 NCKAP1 NCOA1 NCOA3 NDC80 NDUFAF2 NEFH NEK7 NELFA NEMF NEO1 NETO2 NEXN NF1 NIPA1 NIPA2 NIPBL NKAPL NKD2 NKPD1 NKX1-2 NKX3-2 NLRP14 NMD3 NMU NNT NOTCH1 NOVA1 NRBP2 NRXN1 NSD2 NSG1 NSRP1 NTN3 NTN4 NUDCD1 NUDCD2 NUDT6 NUP107 NUP210 NUP98 OAT ODF2L ODR4 OLA1 OMG OR10A4 OR10A7 OR10Z1 OR11L1 OR12D2 OR14C36 OR2B6 OR2D2 OR2D3 OR51A7 OR52B6 OR52N1 OR6A2 OR6N2 OR8I2 ORC4 OSBP2 OSTN OTOS OVCH1 OXR1 PACRG PAIP1 PAK2 PANK3 PANK4 PARG PARP10 PASK PATJ PAXBP1 PAXX PBK PBLD PBX3 PCBP3 PCCA PCDHA3 PCDHA6 PCDHB4 PCDHB6 PCID2 PCLAF PCTP PDC PDCL2 PDE12 PDE4B PDE5A PDE8A PDGFA PDGFD PDHX PDS5A PDS5B PDXK PENK PFN2 PGAP4 PGBD5 PGP PHF20L1 PHF21B PHIP PHKB PHLDB2 PHPT1 PHTF2 PHYHIPL PIAS1 PIBF1 PIGM PIGN PIGX PIK3CB PKD2L2 PKHD1 PKN2 PKP1 PKP2 PLA2G4A PLAA PLCH2 PLD6 PLEC PLEKHH2 PLK4 PLPP1 PLSCR1 PLXNA1 PLXNB2 PM20D2 PMPCA PNISR PNPT1 PNRC1 PODXL2 POLE2 POLK POLN POLR1H POLR2L POPDC1 POT1 POU1F1 PPA2 PPFIA2 PPIP5K2 PPM1L PPP1CB PPP1R11 PPP1R12A PPP1R16A PPP1R37 PPP4R3B PPP6R2 PPWD1 PRDM10 PREPL PRKACB PRKAR1B PRKCA PROC PROS1 PROZ PRPF3 PRR5 PRRG4 PRSS16 PRSS54 PRXL2B PSCA PSMA3 PSMD1 PSMG2 PSMG4 PTBP3 PTCHD4 PTGDS PTGS2 PTH PTK2 PTMA PTPN12 PTPN13 PTPN7 PTPRK PTPRQ PTRH2 PTRHD1 PTX4 PUF60 PUM1 PUM2 PWWP2B QKI QSER1 QSOX2 R3HDM1 RAB20 RAB23 RAB28 RAB36 RABEP1 RABEP2 RABGGTB RABL6 RAD9B RADIL RALB RALGAPA1 RALGPS2 RANBP1 RANBP17 RAP1B RAP1GDS1 RARS2 RASA1 RASAL2 RASSF7 RB1 RBBP8NL RBL1 RBM26 RBM27 RBM33 RBMXL2 RDX RECQL4 RELCH RERGL RFC3 RFX3 RGS22 RHPN2 RIBC2 RIMS2 RNF111 RNF13 RNF19A RNF4 RNFT1 RNGTT RNPEP RNPS1 RPAP2 RPE RPF1 RPL36AL RPN1 RPS21 RPS6KB1 RPS6KC1 RRM2B RRP1 RRP1B RSBN1L RSPH14 RSPH4A RSRC1 RTN4R RUFY2 RUNDC3B RUVBL1 SACK1B SACK1H SARDH SATB1 SAV1 SAXO6 SBF1 SBF2 SCFD2 SCLY SCN3A SCRIB SCRT1 SCX SDHB SEC16A SEC24A SEC61A1 SELENOO SEMA3A SENP6 SEPTIN5 SERPINB6 SETD9 SETDB2 SF3A3 SH2B1 SH3TC1 SHANK2 SHPRH SIRAL2 SIVA1 SKAP2 SLBP SLC12A6 SLC12A7 SLC19A1 SLC22A23 SLC25A12 SLC25A16 SLC25A31 SLC26A1 SLC30A6 SLC30A9 SLC33A2 SLC35A3 SLC35E3 SLC35F5 SLC38A11 SLC38A4 SLC39A4 SLC3A1 SLC4A7 SLC52A2 SLC66A1 SLC66A2 SLC67A1 SLC6A18 SLC6A19 SLC6A3 SLC71A1 SLC71A2 SLC7A1 SLC7A9 SLC9D1 SLF1 SLITRK5 SLTM SLURP1 SMARCAD1 SMARCE1 SMC1B SMCHD1 SMIM11 SMYD3 SNAPC4 SNED1 SNRPD3 SNX14 SNX2 SORCS2 SOS2 SOX5 SOX6 SOX8 SPAG1 SPAG6 SPAG9 SPAST SPATA1 SPATA6 SPDYA SPECC1L SPG11 SPINK5 SPINK6 SPIRE1 SPMIP7 SPON2 SPRY1 SPTA1 SPTSSB SPZ1 SRARP SRFBP1 SRSF11 SRSF12 SSB SSBP2 SSTR5 STAP1 STAT1 STK31 STK32C STRN STRN3 STX19 STXBP5L SUCO SULT1C4 SUPT3H SUSD2 SUZ12 SYCP2 SYNJ1 SYNM SYT10 SYT2 TAAR6 TACC3 TADA2B TAF2 TAFA5 TAGLN3 TANC2 TANGO2 TANK TARBP1 TAS1R2 TAS2R38 TBC1D12 TBC1D14 TBC1D22A TBC1D24 TBC1D32 TBC1D4 TBC1D5 TBCA TBCK TBK1 TCF12 TCP11 TDP2 TDRD12 TDRD5 TDRD9 TECRL TEDC2 TEKT4 TELO2 TENT2 TERT TET1 TET2 TEX9 TFB2M TFDP1 TFEC TFG THEM6 THOC5 THSD7A TIMM23 TIMM9 TM2D1 TMBIM4 TMCO4 TMED5 TMEFF1 TMEFF2 TMEM106B TMEM129 TMEM135 TMEM141 TMEM165 TMEM171 TMEM179 TMEM184A TMEM204 TMEM250 TMEM267 TMEM33 TMEM60 TMEM80 TMEM9 TMPRSS7 TMTC3 TMX4 TNFRSF13B TNFSF11 TNFSF13B TNKS2 TNPO1 TOLLIP TONSL TOP2B TOPBP1 TPPP TPR TPSB2 TRA2A TRAF2 TRAF3 TRAF7 TRAPPC10 TRAPPC6A TRIM10 TRIM15 TRIM23 TRIM26 TRIM31 TRIM33 TRIM34 TRIM39-RPP21 TRIM40 TRIM58 TRIP13 TRIP4 TRIQK TRMT2A TRPM7 TRPS1 TSC22D2 TSG101 TSGA10 TSPAN19 TSPAN4 TSR3 TSTD3P TTC23 TTC28 TTC29 TTC8 TTLL7 TTYH1 TTYH3 TUBGCP2 TUBGCP5 TUBGCP6 TUFM TUT4 TUT7 TWIST2 TXNL1 TXNRD2 TXNRD3 TYRP1 UBA6 UBE2E3 UBE2I UBE2K UBE3C UBL3 UBR1 UBR2 UBR3 UBR5 UBXN2A UEVLD UGGT2 UNC80 UPB1 UQCR10 URB1 UROC1 USP1 USP15 USP22 USP25 USP32 USP33 USP34 USP45 USP47 USP50 USP53 USP8 UTF1 UTS2B UVSSA VAV2 VMP1 VPS13C VPS28 VPS29 VWA8 WASF1 WASL WDR12 WDR37 WDR43 WDR7 WIF1 XPOT XRCC2 XRN1 YARS2 ZBTB41 ZC2HC1A ZC3H12C ZC3H13 ZC3H6 ZC3H8 ZCCHC10 ZCCHC4 ZCCHC7 ZCCHC9 ZFP57 ZFP64 ZFPM2 ZFTRAF1 ZFYVE28 ZFYVE9 ZHX1 ZMAT5 ZMYM4 ZNF205 ZNF213 ZNF214 ZNF215 ZNF345 ZNF382 ZNF407 ZNF420 ZNF438 ZNF451 ZNF461 ZNF511 ZNF566 ZNF567 ZNF569 ZNF570 ZNF609 ZNF638 ZNF644 ZNF804B ZPBP ZRANB2 ZRANB3 ZSCAN10 ZSCAN16 ZSCAN26 ZSCAN9 ZSWIM2 ZUP1 ZWINT ZXDC ZZZ3
